Source: Rummagene, which extracts columns of genes from supplementary tables. Genes are given as human symbols even where the study used another organism, and not in the table's order.

Genes (15): CAV1 EGF EGFR ERBB2 ERBB3 FASN GAPDH LDLR NRG1 NRG2 PCSK9 SCD SREBF1 SREBF2 TGFA
Column: ADVS-12-2408514-s001.docx-0-Gene

Paper: PMC12120737
